Paper: PMC11662019
Source: Rummagene, which extracts columns of genes from supplementary tables. Genes are given as human symbols even where the study used another organism, and not in the table's order.

Column: 41467_2024_54740_MOESM6_ESM.xlsx-Fig3i-Figure_3i_Volcano_plot_from_miR-9_Pd_of_MLg_nuclear_protein_extract
Genes (168): AGAP3 BAZ1B BUD31 CALU CASC3 CBX8 CCDC12 CDK13 CELF1 CELF2 CENPV CEP170 CPEB4 CPSF7 CTCF CWC15 DAZAP1 DDX17 DDX5 DDX56 DNAJA3 EDC3 ELAVL1 ERGIC3 ERH EXOSC10 EXOSC4 EXOSC8 FABP4 FADS3 FARP1 FIP1L1 FRMD4A FUBP1 GATAD2A GEMIN5 GNL2 HELZ2 HNRNPA0 HNRNPA3 HNRNPAB HNRNPC HNRNPD HNRNPDL HNRNPF HNRNPH1 HNRNPM HNRNPU HNRNPUL2 IFIT1 IGF2BP2 IGF2BP3 ISY1 KRT25 KRT8 LAMA5 LAMB1 LAMB2 LAMC1 LGALS9 MATR3 MAZ MBNL2 MCM2 MKI67 MRPL18 MRPL24 MRPL38 MRPL39 MRPL43 MRPL47 MRPS10 MRPS18B MRPS2 MRPS22 MRPS23 MRPS25 MRPS26 MRPS27 MRPS28 MRPS34 MRPS35 MRPS5 MRPS6 MRPS9 MTDH MYBBP1A MYEF2 NAT10 NCBP2 NID1 NOLC1 NONO NSD3 NUFIP2 PCBP1 PDCD11 PHF5A PHF6 PKP2 POLR2I PPHLN1 PPIL1 PPIL2 PPIL3 PPIL4 PPP1R10 PRPF4 PTBP1 PTCD3 PUM2 PWP1 RBM14 RBM15B RBM17 RBM28 RBM39 RBM4B RBM5 RBM7 RBMXL1 RNPC3 RPL14 RPL18 RPL24 RPL29 RPL36 RPS28 RRP1B RRP9 SCAF8 SCAMP3 SF3B6 SFPQ SLTM SNRNP35 SNRNP48 SNRNP70 SNU13 SRBD1 SRSF1 SRSF3 SRSF9 TARDBP TBL3 TEX264 THOC7 TIAL1 TRIM56 TRIP4 U2AF2 UHRF1 UNK UNKL UTP4 WDR12 WDR43 WDR74 WDR75 WDR83 YTHDF2 YTHDF3 ZC3H18 ZCCHC24 ZCCHC8 ZNF148 ZNFX1 ZNHIT3

Column: 41467_2024_54740_MOESM6_ESM.xlsx-Fig3i-Unnamed_2
Genes (33): ALDH3A2 AP2M1 BZW1 CAPNS1 COL1A1 COX6B1 CSE1L DYNC1LI1 ELOB GBA1 GPD2 HADHA HP1BP3 IDH2 IMMT KIRREL1 KRT80 MDH1 NUP50 NUP54 OTUB1 PALM PPIB PSMA1 PSME1 RAB5A SCEL SDR16C5 SRI TXN VIM WDR91 YWHAH

Column: 41467_2024_54740_MOESM6_ESM.xlsx-Fig3i-Unnamed_4; 41467_2024_54740_MOESM6_ESM.xlsx-SuppFig4f-Unnamed_1
Genes (20): CEP170 EXOSC4 FUBP1 HNRNPA3 HNRNPF HNRNPH1 MATR3 MKI67 MYBBP1A NUFIP2 PHF5A PPP1R10 PRPF4 RBM5 SF3B6 SNRNP70 SRSF1 SRSF9 TRIP4 YTHDF2

Column: 41467_2024_54740_MOESM6_ESM.xlsx-SuppFig4d-Unnamed_2
Genes (28): AHCY ANXA4 AP1M1 CAP1 CLIC1 DDAH2 DHX9 DPP3 EPPK1 FABP5 GNA13 HARS1 HEBP2 HSPB1 HUWE1 IDE INSRR LIMA1 LRP1 MACF1 POF1B PPP1R13L PRDX2 PRKRA STAU1 TARBP2 VPS16 WDR91

Column: 41467_2024_54740_MOESM6_ESM.xlsx-SuppFig4d-Unnamed_4; 41467_2024_54740_MOESM6_ESM.xlsx-SuppFig4f-Unnamed_4
Genes (58): ATXN2L BUB3 CPSF4 DDX1 DHX30 EFTUD2 EWSR1 EXOSC4 FUBP1 FUS G3BP1 HNRNPA1 HNRNPA2B1 HNRNPA3 HNRNPF HNRNPH1 HNRNPL KAT7 KHSRP LSM14A MATR3 MOV10 MSI2 NCOA5 PABPC1 PCCA PHF5A POLR2B PRPF19 PRPF4 PRPF6 PRPF8 PURA PURB RBFOX2 RBM10 RBM47 RTCB SART1 SF1 SF3A1 SF3A3 SF3B3 SNRNP40 SNRNP70 SNRPD1 SNRPD3 SNRPE SON SRRM1 SRRM2 SRSF1 SRSF6 SRSF7 SRSF9 TRA2B YLPM1 YTHDF2

Column: 41467_2024_54740_MOESM6_ESM.xlsx-SuppFig4e-Supplementary_Figure_4e_Scatter_plot_of_miR-9_and_G4_binding_proteins_in_nuclear_protein_extract_from_MLg_and_MLE-12_cell_lines
Genes (324): ACAA2 AGAP3 AKAP8 ANKRD17 ARGLU1 ARID1A ATXN2L B2M BAZ1B BCAS2 BCLAF1 BUB3 BUD13 BUD31 BZW1 C1orf35 CALU CAPRIN1 CASC3 CAVIN2 CBX8 CCDC12 CCDC9 CD2BP2 CDK11B CDK13 CELF1 CELF2 CENPV CEP170 CFAP20 CHERP COL1A1 CPEB4 CPSF4 CPSF6 CPSF7 CSE1L CTCF CTSB CWC15 DAZAP1 DDAH2 DDX1 DDX17 DDX21 DDX5 DDX56 DHX30 DNAJA3 EDC3 EFTUD2 ELAVL1 ERGIC3 ERH EWSR1 EXOSC10 EXOSC4 EXOSC6 EXOSC8 FABP4 FADS3 FARP1 FAU FBL FIP1L1 FKBP10 FRMD4A FUBP1 FUS G3BP1 GATAD2A GEMIN5 GNL2 HADHA HELZ2 HNRNPA0 HNRNPA1 HNRNPA2B1 HNRNPA3 HNRNPAB HNRNPC HNRNPD HNRNPDL HNRNPF HNRNPH1 HNRNPH2 HNRNPK HNRNPL HNRNPM HNRNPU HNRNPUL1 HNRNPUL2 HP1BP3 HSPD1 IDH2 IFIT1 IGF2BP2 IGF2BP3 IGF2R IGFBP3 ISY1 KAT7 KHSRP KLF4 KRT19 KRT25 KRT72 KRT8 LAMA5 LAMB1 LAMB2 LAMC1 LGALS3BP LGALS9 LGALSL LSM14A LSM8 LUC7L LUC7L2 MACF1 MACROH2A1 MAGOH MAP2 MAPK14 MATR3 MAZ MBNL1 MBNL2 MBNL3 MCCC1 MCM2 MKI67 MLF2 MOV10 MRPL12 MRPL18 MRPL24 MRPL38 MRPL39 MRPL43 MRPL47 MRPS10 MRPS11 MRPS18B MRPS2 MRPS22 MRPS23 MRPS25 MRPS26 MRPS27 MRPS28 MRPS34 MRPS35 MRPS5 MRPS6 MRPS9 MSI2 MTDH MYBBP1A MYEF2 N4BP2L2 NAT10 NCBP2 NCOA5 NID1 NOLC1 NONO NSD3 NSRP1 NUDT21 NUFIP2 PABPC1 PC PCBP1 PCBP2 PCCA PCYT1A PDCD11 PHF5A PHF6 PKP2 POLR2B POLR2E POLR2I PPHLN1 PPIE PPIL1 PPIL2 PPIL3 PPIL4 PPP1R10 PRPF19 PRPF4 PRPF6 PRPF8 PSAP PTBP1 PTBP3 PTCD3 PUF60 PUM2 PURA PURB PWP1 RALY RBBP4 RBFOX2 RBM10 RBM14 RBM15B RBM17 RBM28 RBM39 RBM47 RBM4B RBM5 RBM7 RBM8A RBMS2 RBMX2 RBMXL1 RBPMS RCN1 RNPC3 RPL14 RPL18 RPL24 RPL29 RPL32 RPL36 RPL36A RPLP2 RPS13 RPS19 RPS25 RPS27L RPS28 RPS29 RPS6 RRP1B RRP9 RTCB SART1 SCAF8 SCAMP3 SF1 SF3A1 SF3A3 SF3B3 SF3B5 SF3B6 SFPQ SFSWAP SLTM SLU7 SNRNP35 SNRNP40 SNRNP48 SNRNP70 SNRPB2 SNRPD1 SNRPD2 SNRPD3 SNRPE SNU13 SON SRBD1 SREK1 SRRM1 SRRM2 SRSF1 SRSF3 SRSF6 SRSF7 SRSF9 STEEP1 STX12 TARDBP TBL3 TEX264 THOC7 THRAP3 TIA1 TIAL1 TM9SF3 TMPO TRA2A TRA2B TRAP1 TRIM56 TRIP4 TTR U2AF1 U2AF2 UBAP2 UBAP2L UHRF1 UNK UNKL UPF1 UTP4 VCAM1 WDR12 WDR43 WDR74 WDR75 WDR83 XTBD1 YLPM1 YTHDF1 YTHDF2 YTHDF3 ZC3H18 ZCCHC17 ZCCHC24 ZCCHC8 ZNF148 ZNF207 ZNF326 ZNF48 ZNF629 ZNFX1 ZNHIT3

Column: 41467_2024_54740_MOESM6_ESM.xlsx-SuppFig4f-Supplementary_Figure_4f_Venn_Diagram_of_miR-9_and_G4_binding_proteins_in_nuclear_protein_extract_from_MLg_and_MLE-12_cell_lines
Genes (148): AGAP3 BAZ1B BUD31 CALU CASC3 CBX8 CCDC12 CDK13 CELF1 CELF2 CENPV CPEB4 CPSF7 CTCF CWC15 DAZAP1 DDX17 DDX5 DDX56 DNAJA3 EDC3 ELAVL1 ERGIC3 ERH EXOSC10 EXOSC8 FABP4 FADS3 FARP1 FIP1L1 FRMD4A GATAD2A GEMIN5 GNL2 HELZ2 HNRNPA0 HNRNPAB HNRNPC HNRNPD HNRNPDL HNRNPM HNRNPU HNRNPUL2 IFIT1 IGF2BP2 IGF2BP3 ISY1 KRT25 KRT8 LAMA5 LAMB1 LAMB2 LAMC1 LGALS9 MAZ MBNL2 MCM2 MRPL18 MRPL24 MRPL38 MRPL39 MRPL43 MRPL47 MRPS10 MRPS18B MRPS2 MRPS22 MRPS23 MRPS25 MRPS26 MRPS27 MRPS28 MRPS34 MRPS35 MRPS5 MRPS6 MRPS9 MTDH MYEF2 NAT10 NCBP2 NID1 NOLC1 NONO NSD3 PCBP1 PDCD11 PHF6 PKP2 POLR2I PPHLN1 PPIL1 PPIL2 PPIL3 PPIL4 PTBP1 PTCD3 PUM2 PWP1 RBM14 RBM15B RBM17 RBM28 RBM39 RBM4B RBM7 RBMXL1 RNPC3 RPL14 RPL18 RPL24 RPL29 RPL36 RPS28 RRP1B RRP9 SCAF8 SCAMP3 SFPQ SLTM SNRNP35 SNRNP48 SNU13 SRBD1 SRSF3 TARDBP TBL3 TEX264 THOC7 TIAL1 TRIM56 U2AF2 UHRF1 UNK UNKL UTP4 WDR12 WDR43 WDR74 WDR75 WDR83 YTHDF3 ZC3H18 ZCCHC24 ZCCHC8 ZNF148 ZNFX1 ZNHIT3

Column: 41467_2024_54740_MOESM6_ESM.xlsx-SuppFig4f-Unnamed_2
Genes (145): ACTL6A AIMP1 ANKHD1 ANLN API5 ARHGEF7 BUB3 BUD23 CAD CAMK2D CCAR1 CCDC50 CDC27 CLASP1 CLINT1 CNBP CNOT1 CNOT12 COPA COPB2 CPSF1 CRNKL1 CSTF1 CSTF3 CYFIP1 DARS1 DDX6 DHX38 DIAPH3 DNAJA2 DNMT1 DTYMK DYNC1LI1 EEF1E1 ELMO2 EML2 EXOC4 EXOSC2 FBXO22 FGF2 FHOD1 FNBP4 FUBP3 FUS G3BP1 G3BP2 GIT1 GOLGA3 GTF2H1 HNRNPA2B1 HNRNPR HSPA9 IARS1 ILF2 KIF5B KLHDC4 LARS1 LSM14A MACF1 MAPKAP1 MARK2 MDC1 MED1 MOV10 MTMR1 MYCBP2 MYO9B NBN NCOA5 NELFA NELFE NFIB NHSL3 NIPSNAP1 NOC4L NOSIP NSUN2 OGT OTUD4 PABPC4 PALLD PAPSS2 PFKFB2 PHF3 PLK1 POGZ POLR2B PPIH PPP2R1A PRKAR2A PRMT5 PRPF19 PRPF31 PRPF40A PRPF8 PURA RACGAP1 RALGAPB RBM10 RBM15 RBM33 RICTOR RING1 RNASEH2C RPL18A RTRAF SACK1G SBF1 SEC16A SF3A1 SHCBP1 SKIC8 SMARCA4 SMARCB1 SMARCC1 SMARCC2 SNRPA1 SNX27 SON SRSF10 SRSF11 SRSF6 SRSF7 SYMPK SYNCRIP TBC1D4 TBL1XR1 TFIP11 TOPBP1 TRA2B TSLIG3A TSLIG3B TUBA4A TUBB6 TUBGCP2 TUBGCP3 U2SURP USP10 USP7 WDR33 WDR77 XAB2 YEATS2 ZC3H13 ZNF598

Column: 41467_2024_54740_MOESM6_ESM.xlsx-SuppFig4f-Unnamed_3
Genes (148): AKAP8 ANKRD17 B2M BCAS2 BCLAF1 BUD13 BUD31 CALU CAPRIN1 CCDC12 CD2BP2 CDK11B CELF1 CELF2 CENPV CHERP COL1A1 CPEB4 CPSF6 CPSF7 CTSB CWC15 DAZAP1 DDX17 DDX21 DDX5 DNAJA3 ELAVL1 ERH EXOSC6 FAU FBL FIP1L1 FKBP10 HNRNPA0 HNRNPAB HNRNPD HNRNPDL HNRNPH2 HNRNPK HNRNPM HNRNPUL1 HNRNPUL2 HP1BP3 HSPD1 IFIT1 IGF2BP2 IGF2BP3 IGFBP3 KLF4 KRT19 KRT8 LAMB2 LGALS3BP LSM8 LUC7L LUC7L2 MACROH2A1 MAGOH MAP2 MAPK14 MBNL1 MBNL3 MCCC1 MLF2 MRPL12 MRPL18 MRPL24 MRPL38 MRPL39 MRPL47 MRPS10 MRPS11 MRPS2 MRPS22 MRPS28 MYEF2 N4BP2L2 NCBP2 NONO NSRP1 PC PCBP1 PCBP2 PCYT1A POLR2E POLR2I PPHLN1 PPIE PPIL1 PPIL2 PPIL3 PPIL4 PSAP PTBP3 PUF60 PUM2 RALY RBBP4 RBM14 RBM15B RBM17 RBM39 RBM4B RBM7 RBM8A RBMS2 RBMX2 RBPMS RPL32 RPL36 RPL36A RPS13 RPS19 RPS25 RPS27L RPS28 RPS29 RPS6 SFPQ SFSWAP SLU7 SNRNP35 SNRPB SNRPB2 SNU13 SREK1 STEEP1 TARDBP THRAP3 TIA1 TIAL1 TRA2A TTR U2AF1 U2AF2 UBAP2 UBAP2L VCAM1 WDR83 XTBD1 YTHDF1 YTHDF3 ZCCHC17 ZCCHC8 ZNF207 ZNF326 ZNF48

Column: 41467_2024_54740_MOESM6_ESM.xlsx-SuppFig4f-Unnamed_5
Genes (145): ACTL6A AIMP1 ANKHD1 ANLN API5 ARHGEF2 ARHGEF7 BAG2 BUD23 CAD CAMK2D CAMSAP2 CCAR1 CCDC50 CDC27 CEP170 CLASP1 CLINT1 CMAS CNBP CNOT1 CNOT12 COPA COPB2 CPSF1 CRNKL1 CSTF1 CSTF3 CYFIP1 DARS1 DDX6 DHX38 DIAPH3 DNAJA2 DNMT1 DTYMK DYNC1LI1 DYNC1LI2 EEF1E1 ELMO2 EML2 EXOC2 EXOC4 EXOSC2 FBXO22 FGF2 FHOD1 FNBP4 FUBP3 G3BP2 GIT1 GOLGA3 GTF2H1 HNRNPR HSPA9 IARS1 ILF2 KIF5B KLHDC4 LARS1 MACF1 MAPKAP1 MARK2 MDC1 MED1 MOCOS MTMR1 MYCBP2 MYO9B NBN NCBP1 NELFA NELFE NFIB NHSL3 NIPSNAP1 NOC4L NOSIP NSUN2 NUFIP2 OGT OTUD4 PABPC4 PALLD PAPSS2 PFKFB2 PHF3 PLK1 POGZ PPIH PPP2R1A PRKAR2A PRMT5 PRPF31 PRPF40A RACGAP1 RALGAPB RBM15 RBM33 RICTOR RING1 RNASEH2B RNASEH2C RPL18A RTRAF SACK1G SBF1 SEC16A SF3B1 SF3B6 SHCBP1 SKIC8 SMARCA4 SMARCB1 SMARCC1 SMARCC2 SNRPA SNRPA1 SNRPN SNX27 SRP72 SRSF10 SRSF11 SYMPK SYNCRIP TBC1D4 TBL1XR1 TFIP11 TOPBP1 TSLIG3A TSLIG3B TUBA4A TUBB6 TUBG1 TUBGCP2 TUBGCP3 U2SURP USP10 USP7 WDR33 WDR77 XAB2 YEATS2 ZC3H13 ZNF598
